Paper: PMC12540951
Source: Rummagene, which extracts columns of genes from supplementary tables. Genes are given as human symbols even where the study used another organism, and not in the table's order.

Column: 12672_2025_Article_3659.nxml-Table_1-Gene; 12672_2025_Article_3659.nxml-Table_1-Probe_ID; 12672_2025_3659_MOESM1_ESM.xlsx-Table_S4-Table_S4_Number_of_SNPs_for_antipsychotic_drug_target_genes; 12672_2025_3659_MOESM1_ESM.xlsx-Table_S5-Table_S5_Detail_information_of_genetic_instruments; 12672_2025_3659_MOESM1_ESM.xlsx-Table_S6-Table_S6_Statistical_power_of_antipsychotic_target_gene_expression_in_MR_Analysis_of_lung_cancers; and 2 more
Genes (6): KCNH2 HTR6 DRD4 ADRA2A HRH4 CALY

Column: 12672_2025_3659_MOESM1_ESM.xlsx-Table_S3-Table_S3_A_total_of_31_filtered_target_genes_of_antipsychotic_drugs
Genes (31): ADRA2C ADRA2B ADRA2A CHRM2 OPRM1 CHRM5 DRD3 CHRM4 HRH1 GRIN2B ADRA1A SLC6A2 ADRA1B HTR7 CHRM1 DRD5 HTR2B HRH4 OPRK1 CALY DRD2 HTR1A CHRM3 DRD4 DRD1 HTR1D HTR6 KCNH2 SLC6A4 HTR2A OPRD1

Column: 12672_2025_3659_MOESM1_ESM.xlsx-Table_S3-Unnamed_1
Genes (27): ADRA2B DRD4 DRD5 HTR2B CHRM2 CHRM1 ADRA1A HRH4 ADRA1B CALY HTR1D KCNH2 ADRA2C OPRD1 DRD3 OPRM1 HTR2A HTR7 OPRK1 SLC6A2 HTR6 CHRM5 SLC6A4 CHRM4 CHRM3 ADRA2A GRIN2B
